Source: Rummagene, which extracts columns of genes from supplementary tables. Genes are given as human symbols even where the study used another organism, and not in the table's order.

Genes (40): ACOX1, ADCY7, C15orf40, CCNYL1, CHFR, DGAT2, DPF1, GLIPR1, HACD3, HERC6, HLA-DQA1, HRH3, ITGB2, KLK15, KRT78, LCE1E, MEGF9, MGAT5B, MSI1, MUC5AC, N4BP1, NEK3, NOTCH2, PICALM, RFFL, RILPL2, RPS24, SEC24A, SEC24D, SHFL, SIGLEC1, SLBP, SLC35A3, SLC66A3, ST8SIA4, STX4, SULT4A1, SWAP70, TBCD, TMOD3
Column: v1.xml-Table_2-Gene_Symbol

Genes (13): ADCY7, CD14, FCER1G, HACD3, ITGB2, LCE1E, MEGF9, MSI1, SIGLEC1, SWAP70, TLR1, TLR2, TLR7
Column: v1.xml-Table_5-Gene_Symbol

Paper: PMC3408077
